Paper: PMC6440663
Gene lists read by software from the paper's tables and supplementary files (Rummagene). Names were converted to human gene symbols, whatever the organism studied; row order is not kept.

Column: gi-2018-16-4-e35.nxml--Hugo_Sym
Caption: We found two patients harboring activating mutations in KRAS, such as G12V and G13D (**Table 2**)  Somatic mutations that were annotated with cancer gene censusAPCARID1ADNMT3AELNHIP1KDM5AKIAA1549KRASLPPNRASNTRK1RB1RBM15TP53
Genes (259): ABCA1, ABCA9, ABCC2, ACE, ACOXL, ACSM2A, ACSS1, ACTN2, ACTN4, ACVR1B, ADAM21, ADAMTS6, ADCY5, ADCY8, ADGRL1, ADGRV1, ADORA1, AMER1, AMIGO2, ANO3, AOC3, APC, APC2, APOOL, ARFGEF3, ARID1A, ASPM, ATP7A, ATP8B4, AUTS2, BIRC6, BNIP5, BZW1, CACNA1A, CACNA1H, CAMK2N1, CATSPERB, CCDC175, CCDC18, CCL18, CD163, CD200R1, CDH2, CDKN2A, CEP290, CES3, CHST9, CLCNKA, CNBD1, CNTNAP5, COL11A1, COL14A1, COL21A1, COL22A1, CPLANE1, CPZ, CRISPLD1, CRYBG3, CSMD3, CYP11B1, DAB2IP, DACT3, DAW1, DEAF1, DMXL2, DNAH10, DNMT3A, DSCAM, DSG4, DUXA, DYSF, EFCAB5, ELF3, ELN, ENPP2, EPC1, EPHA2, ESM1, F13A1, FAM135B, FBN3, FCRL3, FGD3, FIGN, FLNB, FNTB, FSIP2, FUBP3, FUT1, GAPVD1, GAS2, GLI3, GPR65, GUCY1A1, HAND1, HEATR1, HID1, HIF3A, HIP1, HMCN1, HOXA4, HP, ICAM5, INO80D, INTS1, IQSEC2, IRF3, IRX3, JHY, KANSL1, KCNB1, KCNIP1, KCNS2, KCNT1, KDM5A, KIAA1549, KIF15, KIF21B, KLHL24, KLHL9, KMT2A, KRAS, KRT73, KRTAP19-1, KRTAP19-6, KRTAP21-1, LAX1, LGALS9, LGI4, LIAT1, LLGL1, LMO7, LPAR3, LPP, LRP1B, LRRK2, LVRN, MAP1B, MAP2K1, MAP3K13, MAP3K21, MATN4, MBTD1, MBTPS1, MFAP2, MMS22L, MSH3, MTREX, MUC19, MYLK2, NAB1, NBEAL2, NCOR1, NFATC2, NIPBL, NLRP1, NPR3, NRAS, NTRK1, OLFML2B, OR6B3, OSBPL5, OTOG, OTUD6A, PABPC4L, PCDH17, PCDHB1, PCDHGB6, PCSK5, PDC, PELP1, PGR, PHIP, PIK3C2G, PLEKHG1, PLEKHG2, PLIN4, PNCK, POLA1, PPDPF, PRKCD, PROKR2, PRRC2B, PSD3, PTPRH, PTTG1IP, RAD50, RALGAPA1, RB1, RBBP6, RBBP7, RBM15, RDH10, RELN, RFX8, RIPK2, RO60, ROBO1, ROBO2, SAMD9L, SCN5A, SDK1, SEC14L2, SEMA6A, SEMA6D, SERINC5, SHISA8, SI, SLC35F1, SLC6A17, SLC9A6, SLITRK2, SMARCA2, SPARC, SPRY2, SPTBN1, SSTR1, SUSD2, SYN3, SYT3, TADA2A, TAF1L, TASOR2, TEX15, TGM2, TLL2, TLR8, TMEM184B, TMEM200A, TMEM205, TMEM47, TMEM80, TP53, TRIM4, TRIM41, TRIM58, TRPC1, TRPM6, TSHZ3, TSPAN14, TSPAN16, TSPYL5, TSSK2, TULP1, UPP2, USH2A, VAV2, VIRMA, WDSUB1, XCR1, ZC2HC1B, ZC3H13, ZFP69B, ZFR, ZFYVE26, ZNF14, ZNF423, ZNF546, ZSCAN20

Column: gi-2018-16-4-e35.nxml--Hugo_Symbol
Genes (14): APC, ARID1A, DNMT3A, ELN, HIP1, KDM5A, KIAA1549, KRAS, LPP, NRAS, NTRK1, RB1, RBM15, TP53
